Source: Rummagene, which extracts columns of genes from supplementary tables. Genes are given as human symbols even where the study used another organism, and not in the table's order.

Genes (271): ACKR2, ACLY, ACO2, AGO2, ALDOA, ALYREF, ARHGEF15, ARID1A, ARID1B, ARID2, ATP11A, ATP12A, ATP5PF, ATP6V1A, ATP6V1B2, BAG6, BCS1L, BRD4, BRD7, C12orf57, C2, C3, C4A, C5, C6, C6orf47, C7, C9, CASC3, CCNH, CCT3, CCT4, CCT8, CD80, CENPX, CHD1, CLIC1, CLP1, CMPK1, CNOT1, CNOT2, CNOT3, COX6B1, CPSF1, CPSF2, CPSF3, CPSF6, CREBBP, CS, CSTF3, CTCF, CYC1, DDX19B, DDX39B, DDX56, DERL2, DHX15, DHX29, DICER1, DIO2, DIS3, DLAT, DLD, DLST, DNMT1, DNMT3A, DROSHA, EEF1D, EEF1G, EIF2B4, EIF2B5, EIF2S1, EIF2S3, EIF3B, ELSPBP1, EMG1, ENO2, ENPP3, EP300, ERCC2, ERCC3, ETF1, EXOSC2, EXOSC4, EXOSC5, EXOSC6, F10, F11, F12, F2, F3, F5, F7, F8, F9, FBL, FH, FOS, FOXK1, GAPDH, GPANK1, GSPT1, GTF2A1, GTF2A2, GTF2E1, GTF2H1, GTF2H3, GTF2H4, H1-0, HDAC1, HDAC2, HEATR1, HMX1, HNRNPK, HSPB8, IDH3A, IGF2BP1, IGF2BP2, INO80, JUN, KDM1A, KDM4A, KDM6A, KMT2A, LDB1, LDHA, LIG1, LRPPRC, LSM2, LSM4, LSM6, MAB21L3, MCM2, MCM3, MCM6, MED19, MED21, METTL14, METTL16, METTL3, MNAT1, MSH5, NCBP1, NDUFA12, NDUFA2, NDUFAF1, NDUFS1, NDUFS2, NDUFS3, NDUFV1, NME3, NOP2, NPAT, NUDT21, OGDH, PAPOLA, PAPOLG, PBRM1, PCF11, PCNA, PDHA1, PDIA6, PELO, PGK1, PHF10, PKM, PLEKHM1, POLA1, POLA2, POLD1, POLD2, POLD3, POLE, POLR1A, POLR1B, POLR1D, POLR2A, POLR2B, POLR2F, POLR2G, POLR2K, POLR3A, PPP1CB, PPP1CC, PPP2CA, PPP2R1A, PRB3, PRDM2, PRIM1, PRIM2, PRPF31, PRPF38A, PRPF38B, PRPF4, RAD21, RBM22, RBM25, RBM8A, RELA, REST, RFC1, RFC4, RFC5, RLN2, RNMT, RPL10, RPL11, RPL19, RPL30, RPL37, RPL5, RPL7A, RPS10, RPS12, RPS15A, RPS2, RPS24, RPS9, RUVBL1, SCO1, SCO2, SDHA, SDHAF1, SDHB, SDHC, SEC13, SEC61G, SEC62, SEMA4D, SETD2, SF3A3, SLC25A1, SLC28A1, SLC28A3, SLC29A1, SLC29A2, SLC29A3, SLC29A4, SLC2A1, SMARCA4, SMARCB1, SMARCD1, SMC1A, SMC3, SMG5, SMG7, SOX2, STAG2, SURF1, TAF1, TAF12, TAF2, TAF5, TAF8, TCP1, TIAL1, TPI1, TWF1, UBA7, UCK2, UPF1, UPF2, UPRT, UQCRFS1, USE1, WDR12, WHR1, XPO5, XRN2, YY1, ZC3H13
Column: 41587_2023_1948_MOESM3_ESM.xlsx-suuplementary_table1-Overall_oligo_design

Genes (228): ACLY, ACO2, AGO2, ALDOA, ALYREF, ARID1A, ARID1B, ARID2, ATP11A, ATP12A, ATP6V1A, ATP6V1B2, BCS1L, BRD4, BRD7, CASC3, CCNH, CCT3, CCT4, CCT8, CHD1, CLP1, CMPK1, CNOT1, CNOT2, CNOT3, COX6B1, CPSF1, CPSF2, CPSF3, CPSF6, CREBBP, CS, CSTF3, CTCF, CYC1, DDX19B, DDX39B, DDX56, DERL2, DHX15, DHX29, DICER1, DIS3, DLAT, DLD, DLST, DNMT1, DNMT3A, DROSHA, EEF1D, EEF1G, EIF2B4, EIF2B5, EIF2S1, EIF2S3, EIF3B, EMG1, ENO2, EP300, ERCC2, ERCC3, ETF1, EXOSC2, EXOSC4, EXOSC5, EXOSC6, FBL, FH, FOS, FOXK1, GAPDH, GSPT1, GTF2A1, GTF2A2, GTF2E1, GTF2H1, GTF2H3, GTF2H4, HDAC1, HDAC2, HEATR1, HNRNPK, IDH3A, IGF2BP1, IGF2BP2, INO80, JUN, KDM1A, KDM4A, KDM6A, KMT2A, LDB1, LDHA, LIG1, LRPPRC, LSM2, LSM4, LSM6, MCM2, MCM3, MCM6, MED19, MED21, METTL14, METTL16, METTL3, MNAT1, NCBP1, NDUFA12, NDUFAF1, NDUFS1, NDUFS2, NDUFS3, NDUFV1, NME3, NOP2, NPAT, NUDT21, OGDH, PAPOLA, PAPOLG, PBRM1, PCF11, PCNA, PDHA1, PDIA6, PELO, PGK1, PHF10, PKM, POLA1, POLA2, POLD1, POLD2, POLD3, POLE, POLR1A, POLR1B, POLR1D, POLR2A, POLR2B, POLR2F, POLR2G, POLR2K, POLR3A, PPP1CB, PPP1CC, PPP2CA, PPP2R1A, PRDM2, PRIM1, PRIM2, PRPF31, PRPF38A, PRPF38B, PRPF4, RAD21, RBM22, RBM25, RBM8A, RELA, REST, RFC1, RFC4, RFC5, RNMT, RPL10, RPL11, RPL19, RPL30, RPL37, RPL5, RPL7A, RPS10, RPS12, RPS15A, RPS2, RPS24, RPS9, RUVBL1, SCO1, SCO2, SDHA, SDHAF1, SDHB, SDHC, SEC13, SEC61G, SEC62, SETD2, SF3A3, SLC25A1, SLC28A1, SLC28A3, SLC29A1, SLC29A2, SLC29A3, SLC29A4, SLC2A1, SMARCA4, SMARCB1, SMARCD1, SMC1A, SMC3, SMG5, SMG7, SOX2, STAG2, SURF1, TAF1, TAF12, TAF2, TAF5, TAF8, TCP1, TIAL1, TPI1, UCK2, UPF1, UPF2, UPRT, UQCRFS1, WDR12, XPO5, XRN2, YY1, ZC3H13
Column: 41587_2023_1948_MOESM3_ESM.xlsx-supplementary_table2-gene_symbol; 41587_2023_1948_MOESM3_ESM.xlsx-supplementary_table3-Gene_Symbols; 41587_2023_1948_MOESM3_ESM.xlsx-supplementary_table4-Gene_symbols

Genes (81): ACO2, AGO2, ALYREF, ARID1A, BCS1L, CASC3, CCNH, CCT3, CCT4, CNOT2, CNOT3, CPSF6, CTCF, DDX56, DHX15, DHX29, DIS3, DNMT1, EEF1G, ERCC2, ERCC3, ETF1, EXOSC2, EXOSC5, EXOSC6, GTF2E1, GTF2H1, HNRNPK, JUN, LSM2, LSM4, LSM6, MCM2, MCM3, MCM6, MED21, METTL14, METTL3, MNAT1, NCBP1, NDUFS2, NOP2, NPAT, NUDT21, PBRM1, PCF11, PCNA, PGK1, POLA2, POLD1, POLD2, POLD3, POLE, POLR1A, POLR1B, POLR1D, POLR2B, POLR2K, PPP1CB, PRIM1, PRPF38B, RAD21, RFC5, RNMT, RPL11, RPL30, RPS15A, RPS2, RPS9, SCO1, SEC61G, SLC28A1, SMC3, TAF12, TAF2, TAF5, UPF1, UQCRFS1, WDR12, XRN2, YY1
Column: 41587_2023_1948_MOESM3_ESM.xlsx-supplementary_table5-Perturbations

Genes (36): CCNH, CCT3, CCT4, CNOT2, CNOT3, DDX56, DHX29, EEF1G, EXOSC2, EXOSC5, EXOSC6, HNRNPK, LSM2, LSM6, MCM3, METTL14, NCBP1, NOP2, NUDT21, PCF11, POLA2, POLD1, POLD2, POLD3, POLE, POLR1A, POLR1B, POLR1D, RFC5, RNMT, RPL11, RPL30, RPS15A, UPF1, WDR12, XRN2
Column: 41587_2023_1948_MOESM3_ESM.xlsx-supplementary_table6-Perturbations

Genes (59): ACO2, AGO2, ATP12A, BCS1L, CCNH, COX6B1, CPSF2, CPSF6, CSTF3, CYC1, DDX39B, DHX15, DIS3, DLAT, DLST, EEF1D, ERCC2, ERCC3, EXOSC5, EXOSC6, FOXK1, GAPDH, GTF2A2, GTF2H3, GTF2H4, HNRNPK, KMT2A, LRPPRC, LSM2, LSM4, METTL16, MNAT1, NCBP1, NDUFAF1, NDUFS1, NDUFS2, NDUFV1, NUDT21, PCF11, PDHA1, PGK1, PHF10, POLR1D, POLR2B, POLR2F, PRPF38B, SCO1, SCO2, SDHAF1, SLC25A1, SLC28A3, SLC29A3, SMC3, TAF2, TPI1, UCK2, XPO5, XRN2, ZC3H13
Column: 41587_2023_1948_MOESM3_ESM.xlsx-supplementary_table7-Perturbations

Genes (56): ACO2, ARID2, BCS1L, CCT4, CMPK1, CNOT3, COX6B1, CPSF2, CPSF6, CS, CTCF, CYC1, DHX29, DIS3, EEF1D, EEF1G, ETF1, EXOSC2, EXOSC5, EXOSC6, FH, GAPDH, GTF2A1, IDH3A, KDM1A, LRPPRC, METTL14, METTL3, MNAT1, NDUFAF1, NDUFS1, NDUFS2, NDUFV1, NOP2, PAPOLA, PGK1, PHF10, PKM, POLA2, POLD1, POLD2, POLR1B, POLR2F, RPS15A, SCO1, SCO2, SEC61G, SLC29A1, TAF5, TIAL1, UCK2, UPF2, UQCRFS1, XRN2, YY1, ZC3H13
Column: 41587_2023_1948_MOESM3_ESM.xlsx-supplementary_table8-Perturbations

Genes (16): BCS1L, CYC1, MT-ATP6, MT-ATP8, MT-CO1, MT-CO2, MT-CO3, MT-CYB, MT-ND1, MT-ND2, MT-ND3, MT-ND4, MT-ND4L, MT-ND5, MT-ND6, NDUFS2
Column: 41587_2023_1948_MOESM3_ESM.xlsx-supplementary_table9-LRPPRC

Genes (181): ACLY, ACO2, AGO2, ALYREF, ARID1A, ARID2, ATP11A, ATP12A, ATP6V1A, BCS1L, BRD7, CASC3, CCNH, CCT3, CCT4, CHD1, CMPK1, CNOT2, CNOT3, COX6B1, CPSF2, CPSF6, CREBBP, CS, CSTF3, CTCF, CYC1, DDX19B, DDX39B, DDX56, DHX15, DHX29, DICER1, DIS3, DLAT, DLD, DLST, DNMT1, DNMT3A, DROSHA, EEF1D, EEF1G, EIF2S3, ENO2, ERCC2, ERCC3, ETF1, EXOSC2, EXOSC5, EXOSC6, FH, FOS, FOXK1, GAPDH, GTF2A1, GTF2A2, GTF2E1, GTF2H1, GTF2H3, GTF2H4, HDAC1, HDAC2, HNRNPK, IDH3A, IGF2BP1, IGF2BP2, INO80, JUN, KDM1A, KDM4A, KDM6A, KMT2A, LDB1, LDHA, LIG1, LRPPRC, LSM2, LSM4, LSM6, MCM2, MCM3, MCM6, MED21, METTL14, METTL16, METTL3, MNAT1, NCBP1, NDUFA12, NDUFAF1, NDUFS1, NDUFS2, NDUFV1, NME3, NOP2, NPAT, NUDT21, OGDH, PAPOLA, PAPOLG, PBRM1, PCF11, PCNA, PDHA1, PDIA6, PELO, PGK1, PHF10, PKM, POLA2, POLD1, POLD2, POLD3, POLE, POLR1A, POLR1B, POLR1D, POLR2B, POLR2F, POLR2K, POLR3A, PPP1CB, PPP2CA, PPP2R1A, PRDM2, PRIM1, PRPF38B, RAD21, RELA, REST, RFC4, RFC5, RNMT, RPL11, RPL30, RPS15A, RPS2, RPS9, SCO1, SCO2, SDHA, SDHAF1, SDHB, SDHC, SEC61G, SEC62, SETD2, SLC25A1, SLC28A1, SLC28A3, SLC29A1, SLC29A2, SLC29A3, SLC29A4, SLC2A1, SMARCA4, SMARCB1, SMARCD1, SMC1A, SMC3, SMG5, SMG7, SOX2, STAG2, SURF1, TAF12, TAF2, TAF5, TAF8, TIAL1, TPI1, UCK2, UPF1, UPF2, UPRT, UQCRFS1, WDR12, XPO5, XRN2, YY1, ZC3H13
Column: 41587_2023_1948_MOESM3_ESM.xlsx-supplementary_table10-perturbation

Genes (180): ACLY, ACO2, AGO2, ALYREF, ARID1A, ARID2, ATP11A, ATP12A, ATP6V1A, BCS1L, BRD7, CASC3, CCNH, CCT3, CCT4, CHD1, CMPK1, CNOT2, CNOT3, COX6B1, CPSF2, CPSF6, CREBBP, CS, CSTF3, CTCF, CYC1, DDX19B, DDX39B, DDX56, DHX15, DHX29, DICER1, DIS3, DLAT, DLD, DLST, DNMT1, DNMT3A, DROSHA, EEF1D, EEF1G, EIF2S3, ENO2, ERCC2, ERCC3, ETF1, EXOSC2, EXOSC5, EXOSC6, FH, FOS, FOXK1, GAPDH, GTF2A1, GTF2A2, GTF2E1, GTF2H1, GTF2H3, GTF2H4, HDAC1, HDAC2, HNRNPK, IDH3A, IGF2BP1, IGF2BP2, INO80, JUN, KDM1A, KDM4A, KDM6A, KMT2A, LDB1, LDHA, LIG1, LRPPRC, LSM2, LSM4, LSM6, MCM2, MCM3, MCM6, MED21, METTL14, METTL16, METTL3, MNAT1, NCBP1, NDUFA12, NDUFAF1, NDUFS1, NDUFS2, NDUFV1, NME3, NOP2, NPAT, NUDT21, OGDH, PAPOLA, PAPOLG, PBRM1, PCF11, PCNA, PDHA1, PDIA6, PELO, PGK1, PHF10, PKM, POLA2, POLD1, POLD2, POLD3, POLE, POLR1A, POLR1B, POLR1D, POLR2B, POLR2F, POLR2K, POLR3A, PPP1CB, PPP2CA, PPP2R1A, PRDM2, PRIM1, PRPF38B, RAD21, RELA, REST, RFC4, RFC5, RNMT, RPL11, RPL30, RPS15A, RPS2, RPS9, SCO1, SCO2, SDHA, SDHAF1, SDHB, SDHC, SEC61G, SEC62, SETD2, SLC25A1, SLC28A1, SLC28A3, SLC29A1, SLC29A2, SLC29A4, SLC2A1, SMARCA4, SMARCB1, SMARCD1, SMC1A, SMC3, SMG5, SMG7, SOX2, STAG2, SURF1, TAF12, TAF2, TAF5, TAF8, TIAL1, TPI1, UCK2, UPF1, UPF2, UPRT, UQCRFS1, WDR12, XPO5, XRN2, YY1, ZC3H13
Column: 41587_2023_1948_MOESM3_ESM.xlsx-supplementary_table11-Perturbations

Genes (1952): AARS1, AASDH, ABCB1, ABCB8, ABCB9, ABCC2, ABCE1, ACADVL, ACAT2, ACBD3, ACCS, ACER2, ACKR2, ACLY, ACO2, ACOT7, ACSL3, ACTB, ACTN2, ACYP2, ADAMTS1, ADAMTS18, ADAMTS20, ADARB2, ADAT3, ADCY10, ADCY5, ADCY9, ADD2, ADGRA2, ADHFE1, ADI1, ADO, AEBP2, AEN, AFDN, AFF3, AFG2B, AGBL2, AGBL3, AGFG2, AGO2, AHCTF1, AHI1, AIG1, AIRIM, AK5, AKAP12, AKAP9, AKIRIN2, AKR1A1, ALCAM, ALDH1A2, ALDH1L2, ALDOA, ALG6, ALG8, ALG9, ALKBH3, ALS2, ALX1, AMMECR1, AMOT, AMOTL2, ANGPT1, ANK1, ANKH, ANKHD1, ANKRD33B, ANKRD44, ANKRD54, ANKRD6, ANKS1B, ANO8, AP1B1, AP3B2, AP3M2, AP3S2, AP4E1, AP5M1, AP5S1, APBB2, APC2, API5, APOC1, APOLD1, APOOL, ARC, ARF4, ARF6, ARFIP1, ARHGAP15, ARHGAP19, ARHGAP29, ARHGAP42, ARHGEF28, ARHGEF37, ARHGEF39, ARID1A, ARID2, ARID3B, ARID5A, ARID5B, ARL17A, ARMC10, ARMCX6, ARMH4, ARPIN, ARRDC4, ARSJ, ASAH2B, ASCC1, ASF1A, ASF1B, ASH1L, ASNS, ASS1, ASXL1, ATF3, ATF4, ATF6B, ATF7IP, ATG12, ATG16L1, ATG7, ATL1, ATOSA, ATP11A, ATP11B, ATP5MC3, ATP6V1A, ATP6V1C2, ATP6V1D, ATP6V1E2, ATP9B, ATRX, AVL9, AZI2, B4GALNT3, B4GALT5, B4GALT6, B9D1, B9D2, BAG2, BAHD1, BAK1, BAP1, BBS1, BCAT1, BCAT2, BCDIN3D, BCKDHB, BCL2L13, BCL2L2-PABPN1, BCL7B, BCLAF1, BCO1, BDKRB2, BDP1, BECN1, BEND4, BEX3, BEX4, BFAR, BHLHA15, BICDL1, BIN2, BIRC5, BLCAP, BLMH, BLOC1S2, BMP2, BMP3, BMP6, BNC2, BRD10, BRD2, BRD7, BRF2, BRI3, BRIP1, BRMS1, BRWD1, BSPRY, BTAF1, BTBD2, BTG1, BTG3, BTLA, BTN2A1, BTN3A3, C10orf95, C11orf96, C12orf43, C12orf57, C15orf61, C19orf47, C1GALT1, C1QTNF1, C1R, C1orf54, C1orf56, C2, C2CD5, C3orf52, C4orf36, C5orf22, C6orf132, C6orf163, C8orf89, C9orf85, CABCOCO1, CABLES1, CACNA1C, CACNB4, CADM2, CALCB, CALCOCO1, CAMLG, CAMTA1, CANX, CAPN1, CAPN15, CAPNS1, CARS1, CASC3, CASP3, CATSPER3, CATSPERD, CBX6, CCBE1, CCDC102A, CCDC102B, CCDC106, CCDC110, CCDC117, CCDC121, CCDC137, CCDC142, CCDC174, CCDC178, CCDC186, CCDC192, CCDC200, CCDC61, CCDC8, CCDC80, CCDC88A, CCDC88C, CCDC92, CCNA2, CCNB1IP1, CCNE2, CCNL1, CCR6, CCSAP, CCT3, CCZ1, CD151, CD46, CD59, CD63, CDADC1, CDC14B, CDC16, CDC42EP4, CDC50A, CDC5L, CDC6, CDCA4, CDCA5, CDCA8, CDH7, CDIPT, CDK16, CDK19, CDK2, CDK8, CDKN1B, CDR2L, CDV3, CEBPG, CELSR3, CENPI, CENPQ, CENPX, CEP112, CEP162, CEP295, CEP350, CEP43, CEP55, CEP95, CERS1, CERS6, CERT1, CFAP161, CFAP20DC, CFAP221, CFAP298, CFAP36, CFAP43, CFAP96, CFAP97, CFLAR, CGRRF1, CHAC1, CHCHD10, CHD1, CHD2, CHIC1, CHMP1A, CHMP2B, CHODL, CHRM3, CHRM5, CHST8, CHURC1, CIAO1, CIMIP5, CIPC, CKAP2, CKLF-CMTM1, CLCN3, CLCN4, CLDN15, CLEC16A, CLK3, CLMP, CLNS1A, CLOCK, CLP1, CLSTN2, CLVS2, CMC1, CMPK1, CMTM8, CNFN, CNIH2, CNIH3, CNNM1, CNOT7, COCH, COG3, COIL, COL21A1, COL27A1, COL4A4, COL5A1, COL5A3, COLEC11, COLQ, COMMD9, COMTD1, COPZ1, COQ10A, COQ3, CORO7, COX18, COX6B1, CPAP, CPEB4, CPM, CPS1, CPSF2, CPSF6, CRCP, CREBBP, CREG1, CREG2, CRELD2, CROCC, CRY1, CS, CSAD, CSPP1, CSTF3, CTCF, CTDSPL2, CTH, CTNNA3, CTSB, CTSK, CTTNBP2NL, CTXN1, CUEDC1, CUL4A, CUTC, CWF19L1, CXCR4, CYC1, CYP27A1, CYTH1, CYTH2, DAD1, DAPK3, DBT, DCAF11, DCAF7, DCHS2, DCLRE1A, DCLRE1C, DCP1A, DCTN2, DCTN3, DCTN5, DCUN1D1, DDAH1, DDB2, DDIT4, DDIT4L, DDR1, DDR2, DDRGK1, DDX19B, DDX27, DDX39B, DDX3X, DDX50, DDX56, DENND1B, DENND4C, DENND5B, DENR, DEPDC1B, DEXI, DGKB, DHODH, DHRS2, DHX15, DHX16, DHX30, DIAPH3, DICER1, DIP2C, DIRAS3, DIS3, DISC1, DLAT, DLC1, DLD, DLG3, DLL1, DMAC2L, DMKN, DNAAF2, DNAH12, DNAH3, DNAH6, DNAH7, DNAJA1, DNAJA2, DNAJA3, DNAJB1, DNAJC12, DNAJC25, DNAJC30, DNMT1, DNMT3A, DNMT3B, DNTTIP2, DOCK1, DOCK3, DOCK8, DOLPP1, DPF2, DPM1, DPP4, DPY19L3, DPY30, DPYS, DRAM1, DRC1, DRC10, DROSHA, DSN1, DTX3L, DUSP1, DUSP10, DUSP18, DUSP3, DUSP5, DUSP8, DYNC1LI2, DYNLL1, DYSF, E2F7, EBPL, ECE1, ECH1, ECT2L, EDC4, EEF1AKMT3, EEF1AKMT4, EEF1B2, EEF1D, EEPD1, EFCAB14, EFHC2, EFNA5, EFNB1, EFNB2, EFTUD2, EGFR, EGR1, EHBP1L1, EID1, EIF1, EIF2S3, EIF3C, EIF4A2, EIF4B, EIF4E3, EIF4EBP1, EIF5, EIPR1, ELAVL1, ELAVL3, ELL, ELP4, EMC6, EMC8, EMILIN2, EML2, EN1, ENAH, ENKUR, ENOX2, ENPP2, ENTPD7, ENTREP3, EPAS1, EPB41L4A, EPHA10, EPPK1, ERC2, ERICH6, ERP29, ESAM, ETF1, ETV7, EVI5, EXO1, EXOC3, EXOC4, EXOSC9, EXT1, EXTL3, EYA4, EZH2, F13B, FAAP24, FAIM, FAM114A1, FAM120C, FAM13B, FAM149B1, FAM168B, FAM220A, FAM229B, FAM234B, FAM241A, FAM3C, FANCA, FANCE, FANCL, FAR1, FBLIM1, FBXL15, FBXL17, FBXL2, FBXL5, FBXL7, FBXO30, FBXO7, FBXO9, FDFT1, FER1L6, FGD1, FGD3, FGF12, FGF13, FGF18, FHIT, FIBP, FIP1L1, FITM2, FLAD1, FLOT2, FLRT2, FLRT3, FNBP1, FNBP4, FNIP2, FOSB, FOSL2, FOXJ3, FOXK1, FRAT1, FRMD5, FRMPD4, FRZB, FSAF1, FSCN1, FSCN3, FSIP2, FTL, FTO, FXYD5, FXYD6, FYCO1, GABRG3, GADD45A, GADD45B, GADD45G, GALNT6, GALNTL5, GALNTL6, GAN, GAPDH, GARRE1, GARS1, GATAD1, GBX1, GCC2, GCNT1, GDE1, GDF7, GEMIN8, GGNBP2, GGPS1, GINM1, GJA1, GK5, GLA, GLI2, GLRX3, GMDS, GMNN, GNA13, GNAQ, GNGT1, GOLGA4, GOLPH3, GPAA1, GPATCH1, GPATCH4, GPATCH8, GPBP1L1, GPC2, GPC5, GPM6A, GPR107, GPR137C, GPR146, GPR153, GPR155, GPR19, GPR63, GPR85, GPRC5B, GPS2, GPT2, GRAMD1B, GRK7, GRM1, GRM5, GRM8, GSDME, GSG1L, GSTP1, GTF2A1, GTF2A2, GTF2H1, GTF2H3, GTF2IRD2, GUCY1A2, GUSB, GXYLT1, GYPC, H1-0, H1-2, H1-3, H1-4, H2AC6, H2BC15, H2BC21, H2BC6, H2BC8, H2BC9, H3-3A, H3-3B, H3C10, H3C12, H4C3, H4C8, HACD1, HADHB, HAND1, HAPLN3, HAUS2, HAUS4, HBEGF, HBP1, HCFC1, HDAC1, HDAC2, HDAC6, HDHD2, HES1, HES6, HEXIM1, HGSNAT, HID1, HIPK1, HIVEP2, HLA-DMA, HLA-DPB1, HMCN1, HMGA2, HMGCR, HMGXB4, HMOX1, HNRNPA3, HNRNPF, HNRNPLL, HOOK3, HOXA11, HOXA9, HOXB13, HOXB2, HOXB3, HOXC13, HPS6, HRAS, HRK, HS1BP3, HS6ST1, HSDL1, HSP90B1, HSPA13, HSPA1A, HSPA1B, HSPA2, HSPA5, HSPA8, HSPB8, HSPE1, IARS1, IARS2, ID2, ID3, IDH3A, IDI1, IER3, IER5, IFI16, IFNGR1, IFRD1, IFT38, IFT43, IGBP1, IGF2BP1, IGF2BP2, IGF2R, IGFBP5, IGHMBP2, IL11RA, IL13RA1, IL15, IL17RC, IL1RAP, IL20RB, IL5RA, IL6R, ILKAP, IMPA1, INAVA, INCENP, ING3, INO80, INO80D, INPP4A, INSIG1, INTS11, INTS8, INTU, IPO9, IRAK1, IRAK4, IRF2BP2, IRGQ, IRS4, IRX3, ITFG2, ITGA1, ITGA7, ITGAD, ITGAV, ITM2C, ITPR1, ITPR3, ITPRIP, ITPRIPL1, JADE3, JARID2, JCAD, JMJD6, JUN, JUNB, JUND, KALRN, KANK3, KANSL1L, KANTR, KARS1, KCNB1, KCNH5, KCNIP3, KCNJ6, KCNK2, KCNQ2, KCNT2, KCP, KCTD12, KCTD20, KDELR1, KDM1A, KDM4A, KDM4D, KHDC1, KHDC4, KIAA0319L, KIAA0753, KIAA0825, KIAA1586, KIAA1671, KIF13A, KIF13B, KIF15, KIF1C, KIF23, KIF5A, KIF5C, KIF6, KIF9, KIFC2, KLC1, KLF10, KLF6, KLHDC2, KLHL15, KLHL42, KLHL7, KLRC3, KMT2A, KMT5B, KNOP1, KNSTRN, KPNA4, KRR1, KRT18, KTI12, L3MBTL3, LAMB2, LAMP2, LANCL2, LAT2, LDHA, LDLR, LEMD2, LGALSL, LIG1, LIMK1, LIMS1, LIN37, LINGO1, LIPH, LMNB1, LMO7, LMTK2, LONP1, LOX, LPXN, LRGUK, LRIF1, LRP11, LRP1B, LRPPRC, LRRC3, LRRC47, LRRC58, LRRC8D, LRRN2, LSAMP, LSM1, LSM10, LSM3, LSM6, LSM8, LURAP1L, LUZP1, LY96, LYG1, LYN, LYPD1, LYPD5, M1AP, MACIR, MAFG, MAGI1, MAML3, MAOA, MAP1B, MAP3K10, MAP3K21, MAP3K4, MAP4K3, MAP7D3, MAPK8IP3, MAPKAP1, MARCHF6, MARCKSL1, MARF1, MARK3, MARK4, MARS1, MAST2, MAST3, MATCAP2, MAU2, MBIP, MBLAC2, MBOAT2, MCEE, MCM10, MCM3, MCM3AP, MCPH1, MDM2, MDM4, MEA1, MED1, MED22, MED28, MED4, MED6, MEF2C, MEF2D, MEI1, MEIS1, MEPCE, METTL16, METTL2A, METTL8, MEX3A, MFAP1, MFSD12, MGAM, MGAM2, MGARP, MGAT3, MGAT4C, MGST1, MIA3, MICA, MICAL1, MIEN1, MIER1, MIF, MITD1, MLF1, MLLT11, MNAT1, MND1, MNS1, MNX1, MOB4, MON2, MORC4, MORF4L1, MOV10, MPDZ, MPP2, MPP7, MPPED2, MPRIP, MR1, MRM2, MRNIP, MRPL16, MRPL27, MRPL28, MRPS10, MRPS21, MRPS27, MRPS33, MSH3, MSH4, MSRB3, MSTO1, MSX1, MT-ATP6, MT-ATP8, MT-CO1, MT-CO2, MT-CO3, MT-CYB, MT-ND1, MT-ND2, MT-ND3, MT-ND4, MT-ND4L, MT-ND5, MT-ND6, MTCL3, MTF1, MTHFD1L, MTHFD2, MTIF3, MTMR1, MTMR14, MTR, MTRFR, MTUS1, MVK, MXI1, MXRA7, MXRA8, MYCBP2, MYO3A, MYO5B, MYOM1, MYRFL, MYRIP, MYT1, N4BP1, NAA10, NAA16, NAA30, NAALAD2, NAALADL2, NABP2, NACC2, NALCN, NANOS1, NANOS3, NAT10, NBAS, NBEA, NBPF12, NBR1, NCALD, NCAM1, NCAM2, NCBP2AS2, NCKAP1L, NCOA6, NCOA7, NDC1, NDE1, NDFIP1, NDRG1, NDUFA12, NDUFAF1, NDUFAF6, NDUFC2, NDUFS1, NDUFS6, NEB, NECTIN2, NECTIN4, NEDD4, NEFH, NEFL, NEFM, NEK9, NEMP1, NEXMIF, NEXN, NFAM1, NFATC2IP, NFE2L1, NFILZ, NFIX, NFKBIL1, NFU1, NGDN, NGRN, NHSL2, NIBAN1, NIF3L1, NIFK, NIP7, NIPAL1, NIPSNAP2, NKAIN2, NKAPD1, NKTR, NLGN2, NME6, NMNAT2, NMRK1, NOC4L, NOL8, NOMO2, NOP10, NOP58, NOTCH3, NOVA2, NPAS3, NPAT, NPC1, NPHP1, NPHP4, NPIPB2, NPR3, NPTX1, NR1D1, NR1H3, NR2F1, NR4A2, NR4A3, NRCAM, NRG1, NRG2, NRIP1, NRXN1, NRXN3, NSRP1, NT5C, NT5M, NTN1, NUBP2, NUCB1, NUDT3, NUFIP2, NUMA1, NUP160, NUP93, NUPR1, NUTM2E, NVL, NYX, OAF, ODAD4, OGDH, OGFOD1, OGFR, OLAH, OLFM2, ONECUT1, OPA3, ORC1, ORMDL1, OSBP, OSBPL2, OVGP1, OXCT1, OXSM, PACS1, PAFAH2, PAG1, PAGR1, PALD1, PALM, PANK2, PANO1, PAOX, PAPOLA, PAPOLG, PAQR4, PARP6, PATJ, PAX2, PBLD, PBRM1, PBX3, PCCB, PCDH10, PCDH19, PCDH9, PCDHGA10, PCDHGB6, PCGF6, PCID2, PCK2, PCNX2, PCSK7, PCYOX1, PDCD2L, PDCD6IP, PDCD7, PDE1A, PDE6D, PDHA1, PDIA6, PDLIM1, PDPR, PDSS2, PEF1, PER1, PEX11B, PEX13, PEX26, PFN2, PGAM5, PGBD2, PGBD4, PGBD5, PGK1, PGLYRP2, PHACTR1, PHAX, PHC2, PHEX, PHF10, PHF21B, PHF8, PHGDH, PHKB, PHLDB3, PHLPP2, PHTF1, PHTF2, PHYKPL, PI4K2A, PIAS2, PIBF1, PIGL, PIGM, PIGX, PIH1D1, PIK3C3, PIK3IP1, PIP5KL1, PIR, PITHD1, PITRM1, PKD1L3, PKM, PLA2G4C, PLAGL2, PLAT, PLCB4, PLD3, PLEKHA6, PLEKHJ1, PLK2, PLK3, PLK4, PLPBP, PLS1, PLSCR2, PMAIP1, PNP, PNPLA2, PNPT1, PNRC1, POC1B, PODXL2, POGLUT1, POLE3, POLM, POLR1A, POLR1D, POLR2E, POLR2I, POLR3A, POPDC2, POR, POU3F3, PPARG, PPARGC1B, PPFIA2, PPIL1, PPIL2, PPIP5K1, PPM1G, PPME1, PPP1CB, PPP1R10, PPP1R12B, PPP1R13L, PPP1R15A, PPP1R3B, PPP1R42, PPP1R7, PPP1R8, PPP2CA, PPP2R1A, PPP2R2D, PPP2R5B, PPP4R3B, PRCC, PRDM2, PRELID2, PRKACB, PRKCI, PRMT1, PRMT3, PRP4K, PRPF38B, PRPF39, PRR4, PRR5L, PRRG1, PRSS23, PRTG, PRUNE1, PRXL2A, PSAT1, PSMB6, PSMC4, PSMD13, PSMD7, PSPC1, PTCHD4, PTGR1, PTGR3, PTH2R, PTK7, PTMS, PTP4A2, PTPMT1, PTPN12, PTPN22, PTPN23, PTPRB, PTPRD, PTPRS, PTPRU, PTTG1IP, PVR, PXDN, PXMP2, PYGL, PYY, R3HDM2, RAB10, RAB35, RAB37, RAB5C, RAB8A, RABAC1, RABGAP1L, RABGEF1, RABIF, RAD21, RAD23A, RADX, RALGPS1, RANBP6, RAP1GDS1, RAPGEF5, RASGEF1C, RASSF3, RASSF4, RASSF8, RBBP6, RBFA, RBFOX3, RBM10, RBM26, RBM39, RBMX2, RBMXL1, RBX1, RCAN1, RCAN3, RCE1, RCL1, RDH5, RECK, RECQL4, REEP3, RELA, REPIN1, REST, RETREG2, REX1BD, REXO4, RFC3, RGMA, RGS5, RGS7, RHBDD1, RHBDD3, RHBDF2, RHBDL2, RHNO1, RICTOR, RIF1, RIMS2, RIOK3, RIOX1, RIPK1, RMP64, RNASEH1, RND3, RNF103-CHMP3, RNF113A, RNF114, RNF121, RNF145, RNF157, RNF168, RNF217, RNF38, RNF41, RNF5, RNH1, RNMT, RO60, ROBO1, ROBO2, ROPN1L, RORA, RPE, RPF2, RPL30, RPL37, RPS19BP1, RPS29, RPS6KA1, RRAS2, RRM1, RRM2, RRP15, RRP7A, RSBN1L, RSF1, RSL1D1, RSPH10B, RSRC2, RSRP1, RTL10, RTN3, RTN4IP1, RTN4RL2, RUFY3, RUVBL2, RWDD2A, RXYLT1, RYBP, RYK, RYR2, S100A10, S100Z, S1PR3, SACK1G, SAMD9, SARS1, SASS6, SAT1, SCAMP5, SCART1, SCG3, SCLT1, SCN2A, SCO1, SCOC, SCUBE3, SDE2, SDF2, SDHA, SDHB, SEC14L1, SEC22C, SEC62, SECISBP2L, SELENOO, SEMA3C, SEMA6A, SEMA6C, SERPINH1, SERTAD3, SESN2, SESN3, SETD2, SETD7, SF3B3, SF3B6, SFMBT1, SFMBT2, SGCG, SGK3, SHCBP1, SHISA2, SHISA5, SHLD3, SHOX2, SHROOM3, SIAH1, SIAH2, SIK3, SIM2, SIN3B, SIRT5, SIRT6, SKAP2, SKI, SLC10A4, SLC12A6, SLC13A3, SLC19A3, SLC1A5, SLC20A2, SLC25A1, SLC25A17, SLC25A18, SLC25A19, SLC25A32, SLC25A34, SLC25A36, SLC25A44, SLC25A48, SLC26A7, SLC27A1, SLC29A1, SLC29A2, SLC2A10, SLC2A3, SLC30A5, SLC33A2, SLC35A1, SLC35B4, SLC35E2B, SLC36A4, SLC37A4, SLC38A1, SLC38A2, SLC3A2, SLC41A3, SLC44A5, SLC4A10, SLC67A2, SLC6A4, SLC6A6, SLC7A1, SLC7A11, SLC7A5, SLC7A6, SLC9A8, SLC9A9, SLFN11, SLIT2, SMAD4, SMAD5, SMAD6, SMARCA4, SMARCB1, SMARCD1, SMC1A, SMC3, SMG1, SMG5, SMG7, SMIM10L1, SMIM14, SMIM7, SMOC1, SMPD2, SMS, SMYD4, SNCA, SNRNP48, SNRPB2, SNX10, SNX18, SNX30, SOAT1, SOHLH2, SORCS1, SORT1, SOX11, SOX2, SOX4, SOX9, SP3, SPAG6, SPC25, SPDL1, SPDYA, SPECC1L, SPEN, SPIN3, SPTLC2, SPTY2D1, SQLE, SRRD, SRSF10, SRSF4, SS18, SSC4D, SSUH2, ST6GALNAC6, STAG1, STAG2, STAM, STAP2, STAU2, STC2, STK31, STK38, STK4, STMP1, STON2, STPG4, STRN, STRN4, STS, STX10, STX12, STX16, STX8, STXBP2, STXBP5L, STXBP6, SUCLG2, SUCO, SUMF2, SUMO2, SUSD4, SV2B, SVIP, SYDE1, SYNCRIP, SYNE1, SYNE3, SYT1, SYT11, SYT14, TAF15, TAF1D, TAF3, TAF5L, TAF7, TAGLN2, TANGO6, TAOK2, TAOK3, TATDN1, TATDN2, TBC1D1, TBC1D12, TBC1D32, TBCE, TBL1X, TBX18, TCEAL7, TCF25, TDRD3, TDRD6, TECR, TEFM, TENM1, TERF1, TES, TESC, TEX14, TFDP2, TFRC, TGFBR3, THADA, THAP11, THTPA, TIA1, TIAL1, TICAM1, TIMCC, TIMELESS, TIMM13, TIMM23, TIMM23B, TIMM50, TIMMDC1, TINF2, TIPIN, TLCD5, TLR1, TMBIM6, TMCC2, TMED7-TICAM2, TMEM140, TMEM14A, TMEM18, TMEM185B, TMEM205, TMEM223, TMEM245, TMEM267, TMEM272, TMEM39B, TMEM47, TMEM50A, TMEM87A, TMEM98, TMSB10, TMX3, TNFRSF10B, TNFRSF13C, TNFRSF8, TNFRSF9, TNIP2, TNNT1, TNPO2, TNRC18, TNRC6A, TNXB, TOB1, TOGARAM1, TOM1L2, TOMM20, TOMM5, TOP3A, TP53INP1, TPI1, TPM4, TPP2, TRA2B, TRABD2B, TRAF4, TRAK1, TRAPPC1, TRAPPC14, TRAPPC3, TRAPPC3L, TRHDE, TRIM13, TRIM27, TRIM36, TRIM6, TRIM71, TRIML2, TRIP11, TRMT13, TRMT1L, TRMT6, TROAP, TRPC1, TRPC4, TSC22D2, TSC22D3, TSGA10, TSPAN14, TSR2, TSSC4, TTC14, TTC39C, TTC4, TTC9C, TTF1, TTF2, TTI2, TTK, TTL, TTLL5, TTLL7, TTYH2, TUBA1A, TUBB, TUBB2B, TUG1, TUSC1, TWF2, TXNDC16, TXNIP, TYW5, UBA5, UBC, UBE2I, UBE2L3, UBE2QL1, UBE3D, UBL3, UBQLN2, UBR2, UBR4, UBXN6, UCK2, UFM1, UFSP1, UGCG, UGP2, UHMK1, UNC13A, UNC93B1, UPF1, UPF2, UPF3B, UPP1, URB2, URGCP, USP11, USP28, USP30, USP42, USP49, UST, VAC14, VAMP2, VAPA, VAV2, VCL, VEGFA, VEGFB, VEPH1, VGLL4, VIM, VIPR2, VIRMA, VN1R1, VPS26B, VPS37A, VRTN, VSTM4, VWA3A, VWA3B, VWA8, WAC, WBP2NL, WDR27, WDR43, WDR45, WDR77, WDR81, WDR86, WDR88, WDTC1, WIF1, WNT5B, WRAP73, WWOX, XBP1, XKR6, XKR9, XPC, XPO5, XPOT, XRCC1, XRCC2, XYLT1, YARS1, YIPF2, YPEL5, YTHDF2, YWHAB, YY1, YY1AP1, ZBBX, ZBED11, ZBED3, ZBTB20, ZBTB34, ZBTB43, ZBTB7A, ZC3H13, ZC3H7A, ZC3H8, ZCCHC8, ZCRB1, ZCWPW2, ZDBF2, ZDHHC3, ZDHHC4, ZDHHC7, ZFAT, ZFC3H1, ZFHX2, ZFHX3, ZFHX4, ZFP28, ZFP36L1, ZFYVE16, ZFYVE19, ZFYVE21, ZFYVE28, ZFYVE9, ZGRF1, ZHX1, ZHX3, ZIC5, ZKSCAN1, ZMAT3, ZMYM5, ZNF142, ZNF148, ZNF160, ZNF165, ZNF180, ZNF195, ZNF217, ZNF22, ZNF225, ZNF24, ZNF254, ZNF26, ZNF260, ZNF275, ZNF280C, ZNF3, ZNF30, ZNF311, ZNF333, ZNF337, ZNF354A, ZNF391, ZNF404, ZNF425, ZNF430, ZNF44, ZNF461, ZNF496, ZNF503, ZNF506, ZNF527, ZNF529, ZNF536, ZNF548, ZNF563, ZNF585A, ZNF589, ZNF593, ZNF608, ZNF614, ZNF618, ZNF668, ZNF672, ZNF689, ZNF701, ZNF703, ZNF708, ZNF736, ZNF75A, ZNF761, ZNF765, ZNF799, ZNF804B, ZNF814, ZNF816-ZNF321P, ZNF823, ZNF83, ZNRF3, ZRSR2, ZSCAN12, ZSCAN18, ZSCAN4, ZSWIM3, ZSWIM5, ZSWIM7, ZXDA
Column: 41587_2023_1948_MOESM3_ESM.xlsx-supplementary_table11-Gene_symbols

Genes (43): BRWD1, BTG3, CLOCK, CLU, CYC1, DDX3X, DNAJC12, DROSHA, EFCAB14, EGFR, FRMD5, FYCO1, GABARAP, GINM1, GPC5, HAND1, HOXA9, IGF2R, INSIG1, KIF23, LMO7, MAP4K3, MIA3, NAV2, NCAM1, NIPAL1, NSRP1, PDLIM3, PHTF2, PRTG, REEP3, SHCBP1, STYX, SYT1, TGFBR3, TMEM245, TNRC6A, TNRC6B, UHMK1, WEE1, YY1AP1, ZBTB20, ZHX3
Column: 41587_2023_1948_MOESM3_ESM.xlsx-supplementary_table12-Synthesis_merged_DEGs_significant_in_at_least_one_perturbation

Genes (42): BRWD1, BTG3, CLOCK, CLU, CYC1, DDX3X, DICER1, DNAJC12, EFCAB14, EGFR, FRMD5, FYCO1, GINM1, GPC5, HAND1, HOXA9, IGF2R, INSIG1, KIF23, LMO7, MAP4K3, MIA3, NAV2, NCAM1, NIPAL1, NSRP1, PDLIM3, PHTF2, PRTG, REEP3, SHCBP1, STYX, SYT1, TGFBR3, TMEM245, TNRC6A, TNRC6B, UHMK1, WEE1, YY1AP1, ZBTB20, ZHX3
Column: 41587_2023_1948_MOESM3_ESM.xlsx-supplementary_table12-Unnamed_11

Paper: PMC10961254
